Gene lists read by software from the paper's tables and supplementary files (Rummagene). Names were converted to human gene symbols, whatever the organism studied; row order is not kept.

Genes (14): FLT1, IGF1R, EGFR, BRCA1, STMN1, TOP2A, KIT, TYMS, ERBB2, PDGFRB, KDR, RRM1, ERCC1, TUBB3
Column: mco-01-05-0887.pdf-2-Unnamed_0

Paper: PMC3915665
